Paper: PMC8976145
Source: Rummagene, which extracts columns of genes from supplementary tables. Genes are given as human symbols even where the study used another organism, and not in the table's order.

Column: mmc6.xlsx-Sheet1-Unnamed_1
Caption: proteins with AUC ≥95% or presented consistent results are respectively labeled. See also Figure **S5**  Table S5. The most significantly differential proteins, related to Figure 3
Genes (36): LCN2 HPX APOL1 F12 PZP SLC4A1 PLA2G7 FGL1 PFN1 HBG2 PRDX2 MPO PDLIM1 MYL6 CTSC TFRC FLNA FTH1 CA2 MMP9 MYH9 LTF CCL18 ITLN1 MINPP1 HP TAGLN2 ACTN1 FTL CRP BLVRB CA1 IGFBP5 ITGB3 TLN1 CTSS

Column: mmc7.xlsx-Sheet1-Table_S6_Proteins_in_global_correlation_analysis_related_to_Figure_4
Caption: squares (S1, S2, and S3) with different enriched pathways are shown in Figure 4A (**Table S6**)  Table S6. Proteins in global correlation analysis, related to Figure 4
Genes (60): B3GNT8 NRP1 EFEMP1 ALDOB HSP90B1 FTL FCGR3A GRN CTSD RELN OIT3 CTSZ CCL18 VCAM1 CDH1 VCAN MERTK PSAP GSTO1 IGFBP7 MRC1 HEXA SEMA4B BCL2L11 STAB1 GOLM1 CTSS AXL CD163 CDH11 PLA2G7 NOMO2 CD14 CTSH VNN1 TGFBI NRP2 NOTCH3 GPNMB ADAMTS13 NPC2 SIRPA FAH GOT1 NUCB1 GSR DSC2 C7 SVEP1 B3GNT2 TIMP1 CTSB CD48 ADAMTSL2 SEMA7A PAPLN FABP1 FTH1 COL18A1 CTSC

Column: mmc7.xlsx-Sheet1-Unnamed_2
Caption: squares (S1, S2, and S3) with different enriched pathways are shown in Figure 4A (**Table S6**)  Table S6. Proteins in global correlation analysis, related to Figure 4
Genes (16): ITGA2 APOF THBS4 ANTXR1 HPR CKM PON3 F13A1 CILP2 KLKB1 F11 PROC SPP2 PON1 FAP NAAA

Column: mmc7.xlsx-Sheet1-Unnamed_4
Caption: squares (S1, S2, and S3) with different enriched pathways are shown in Figure 4A (**Table S6**)  Table S6. Proteins in global correlation analysis, related to Figure 4
Genes (47): TLN1 VCL YWHAZ GPI PDIA6 PLEK ARPC4 ENO1 TAGLN2 ITGA2B ITGB3 CD9 TUBA4A PGD ACTC1 YWHAG RPS27A CORO1A RNH1 HSP90AA1 TPI1 CAP1 TALDO1 PZP PPIA LIMS1 SELP FLNA WDR1 PDLIM1 ACTN1 PPIB CALM3 ACTB PKM PFN1 RSU1 ALDOA GAPDH CFL1 HSPA8 FERMT3 S100A4 TPM4 MYH9 HSPA1B MYL6

Column: mmc5.xlsx-Sheet1-Unnamed_1
Caption: observed in 246 proteins, accounting for approximately 40% of all quantified proteins (Figure 3A, **Table S4**)  Table S4. Differential proteins in two groups, related to Figure 3
Genes (559): CHGA CDH6 COL6A1 DSP C8A PRG2 ITGB1 BCHE ANGPTL6 IGFBP3 AMY1A FGL1 ACE GC GGH F9 ITGB2 C1QC GLIPR2 PPIB HRG PAM PTPRJ CFHR5 LAMA2 MRC1 CTSS XPNPEP2 CD93 ADAMTS13 CRHBP HPR HSPA1B C5 ITIH1 F10 F13A1 NRP1 IL1RAP PCSK9 ISLR PAPLN SEMA3F LAMP2 YWHAZ VTN RNASE1 CFHR2 PROS1 PVR CST3 AXL GOLM1 FABP1 CD5L PROCR ORM1 B2M ITGB3 CTSZ CFP COL1A1 SHBG SPARCL1 CLEC3B SUSD5 FUCA1 OLFM1 ICAM3 PTPRZ1 ACTN1 SERPINA4 CORO1A IL6R BLMH HBB PGAM1 AOC3 YWHAG ATRN CETP MYH9 BASP1 TF MEGF10 COL18A1 SELP IGFBP2 ITGA2 C1RL ADGRL4 PTPRB SELENBP1 APOF FGB ALDOB APOC2 SERPINC1 FTH1 PLG TTR OLFM2 KRT16 MEGF8 CES1 APOA1 LTA4H PPBP HEXA GP5 PTPRG HABP2 DPEP2 ADIPOQ HSPA8 TKT CDH13 OAF SERPINA1 CALR PRAP1 SNED1 SELENOP RNH1 PTPRC EXT1 LTF ADGRG2 PDLIM1 ERP44 CTSH MSLN CSF1R GOT1 ECM1 APP ITIH2 ERAP1 MPO LILRB5 THBS1 MBL2 ENPEP SLPI F13B SBSN PGLYRP2 PSAP APOL1 LAMB1 SVEP1 QSOX1 ADAMTSL2 ERAP2 RTN4RL2 ENTPD5 HSPA5 IGF2R PLA2G7 C1orf56 PDIA3 FBN1 CFH CALM3 MYL6 SLC38A10 FCGR3A CNTN1 STAB1 PGK1 COL2A1 MST1 PDGFRB S100A9 CR2 CALML5 TLN1 APCS PLXDC2 MMRN2 TALDO1 ROBO4 CAP1 PROC ICAM2 SOD2 HLA-A CPN2 RBP4 ADGRG6 IGFBP7 CLSTN1 GSN AHSG POSTN APOC1 ASGR2 TFPI C8G COL4A2 WDR1 MASP2 SERPINA10 COL1A2 SAA1 SPP2 NOTCH2 SERPINA6 IL1R2 PCOLCE BLVRB SERPINA3 C1R MRC2 C8B PCDH12 QSOX2 ART3 APOM SPARC KRT9 GPLD1 SDK1 SIRPA EFEMP1 FCN3 PKM NUCB1 FGL2 HEG1 HBA1 GSS TGFBR3 LCAT MARCO B3GNT2 CDH5 HYOU1 AGT FCGBP ALDOC CCL18 KLKB1 DEFA1 CNDP1 NOTCH1 NOMO2 F2 ITIH3 CPQ APLP1 CP APOA4 C1QB NCAM1 LDHA CPN1 HSP90B1 APOD VCL THBS4 DAG1 SLC4A1 KRT1 PGD LAMC1 PROZ FGA C9 EGFR PEBP4 SELL NCAM2 GDI2 RNASE4 TPI1 GSTO1 PRCP C1QTNF3 CHI3L1 PFN1 DBH C4BPA TNXB CDH1 PLEK CTBS F8 COL12A1 DSC1 BTD C3 LIMS1 ICAM1 PECAM1 COL11A2 CD14 ABI3BP CRISP3 MSN ENG PZP PCYOX1 VASN NRCAM MYOC CAMP NID1 B3GNT8 MMRN1 KNG1 ALPL FCN2 PLTP ACAN SERPIND1 CRTAC1 HPX APOC4 F11 C1S P4HB JCHAIN CFL1 C2 ICOSLG ANG HSPG2 LGALS3BP NRP2 FCN1 H6PD CKM GPI ADGRF5 C4A PCDH18 ITLN1 DSC3 VWF ITIH4 PON1 CFD SSC5D CTSB HP HRNR GSR CDH11 C4B TNC FCRL5 IGFBP4 ROBO1 C1QA OGN IGFALS PTPRS CFHR3 ACTC1 MMP9 CNTFR FN1 F7 CHAD NPTXR S100A11 MMP2 LPA CCL14 KIT MAN1A1 LCN2 CD44 MINPP1 NOTCH3 KRT2 CTSD APOH TAGLN2 IL6ST A2M MCAM CFI VCAN CILP2 ACTB PTPRM IGFBP5 VCAM1 FTL C7 ENPP2 A1BG LBP SERPING1 IGF1 TFRC CACNA2D1 CD59 APOB SRGN PODXL CFHR4 MERTK FLNA GRN SERPINA11 SOD3 MASP1 LAMP1 EXTL2 TIMP2 RNASE2 ALCAM PRG4 APOC3 CNTN4 SERPINF1 APOA2 S100A12 LYVE1 CD248 PTX3 RPS27A LRP1 RECK CLU FUCA2 MEGF9 GPNMB CA1 HLA-C SOD1 TUBA4A PI16 NPC2 ORM2 SEMA7A LYZ FAM20C PDIA6 FAP CAT AFM CSF1 LILRA3 AMBP LDHB ANPEP IGFBP1 S100A8 COMP MAN2A2 CFHR1 FBLN1 GANAB GPX3 COL6A3 ENO1 SERPINA5 PRKCSH SEMA4B SPP1 PTGDS S100A7 CD163 FGFR1 RARRES2 DCD PRDX2 AZGP1 COLEC10 C6 CADM1 HBG2 SAA4 CD109 GNPTG CHL1 FGG TIMP1 ANGPTL3 VNN1 LRG1 PARK7 RSU1 FSTL1 ADAMTSL4 PRDX1 PRSS1 OIT3 SERPINF2 ADA2 FETUB APOE BST1 MAN2A1 FERMT3 CPB2 CST6 CD55 DSG2 LCP1 INHBC FLT4 F12 PPIA CA2 FBLN5 S100A4 CDH2 CRP ITGA2B ANTXR1 CD48 TIE1 LMAN1 TPM4 PTPRF IGFBP6 CTSC FMOD ALDOA LTBP1 TXN COL6A2 FAH B4GAT1 COLEC11 PKHD1L1 PEPD SERPINA7 HYAL1 NECTIN1 NEO1 DSC2 HGFAC TGOLN2 GAPDH TGFBI PON3 GP1BA APMAP C4BPB CD9 PF4 LSAMP NAGLU RELN SLC3A2 F5 HSP90AA1 COL5A1 CFB OMD IGF2 LUM DPP4

Column: mmc3.xlsx-Sheet_1-Unnamed_1
Caption: value < 0.05 and fold change <0.85 or >1.2. See also Figures S1–S3 and **Table S2**  Table S2. Differential proteins in three groups, related to Figure 1
Genes (257): CAP1 GPLD1 GP5 NUCB1 MERTK ENO1 DSC2 CFL1 LTBP1 HBG2 TAGLN2 GPI CP LTF RPS27A JCHAIN PVR TALDO1 FCN3 PRG4 FTH1 CDH11 PDLIM1 SRGN OIT3 CHI3L1 ANTXR1 LILRA3 IGFBP3 CA1 ABI3BP CCL18 C1R GRN S100A4 CLU WDR1 MINPP1 FLT4 GAPDH PON1 HBB TUBA4A HSP90AA1 FLNA TLN1 PDIA6 PLTP ALDOB CD163 PRKCSH PLEK RNH1 PLA2G7 CTSB TPI1 XPNPEP2 RTN4RL2 LDHB FGL1 C1RL SOD1 C1QA RSU1 GOT1 MASP1 B3GNT8 TIMP1 RNASE2 MMRN1 SPARC C7 MAN1A1 PGD ITGA2B GANAB C1S GPNMB PTX3 CD9 C1orf56 IGF2 VCAM1 S100A9 CTSH FCN2 GOLM1 HYOU1 IGFBP2 LRG1 ADA2 PFN1 APOL1 CORO1A CRP CKM ALDOA AZGP1 FAP NCAM2 IGFBP5 RNASE4 YWHAZ TGFBI VCL CDH2 CD55 CILP2 FBLN1 CALML5 MPO APOC1 NECTIN1 MASP2 IGFBP7 GSR PF4 RELN LAMP2 TPM4 ORM1 TFRC GSTO1 SPP2 F13A1 SLC4A1 TGOLN2 F12 C1QB NRP1 HPX PPIB CTSS VCAN PROC VWF GSN B3GNT2 PKM IGF1 SIRPA GP1BA STAB1 CD5L APOD HSPA5 SELP NEO1 PSAP PCDH12 FERMT3 C1QC SLC38A10 APOC2 ALDOC C4BPB PZP ICAM3 DEFA1 MYL6 NPC2 PAPLN FCGR3A MRC1 CAMP PRDX2 ADAMTSL2 SAA1 LYZ ADAMTS13 PGAM1 HSPA1B MMRN2 INHBC ITIH3 APP IGFBP1 NOTCH1 LCN2 SEMA7A CCL14 FABP1 MMP9 SERPIND1 FTL COL18A1 SELL DPEP2 CDH1 HSPA8 ITGA2 S100A7 IGFALS SNED1 EFEMP1 HBA1 AXL SEMA3F PRG2 FAH NPTXR QSOX2 CST6 NOMO2 HEXA ANGPTL6 HP FGG MYH9 YWHAG FN1 DSG2 ICAM2 ITGB3 CALR CD14 LILRB5 CTSC SHBG ACTC1 PPIA CTSZ ACTN1 SVEP1 APOF CTSD PPBP LIMS1 PON3 CALM3 BLVRB VNN1 CD48 CD44 CA2 SEMA4B F11 CSF1 ITLN1 CFP KLKB1 HPR SBSN PROZ HSP90B1 LGALS3BP ADGRL4 NRP2 ORM2 ACTB NOTCH3 FGB ERP44 THBS4 B2M THBS1 CAT

Column: mmc8.xlsx-Sheet1-Table_S7_Summary_table_of_the_key_markers_proposed_by_this_study_related_to_Discussion
Caption: and healthy controls, 13 core protein signatures exhibited significant biomarker potential for β-thalassemia diagnosis (**Table S7**)  Table S7. Summary table of the key markers proposed by this study, related to Discussion
Genes (21): CCL18 MPO PLA2G7 LGALS3BP ENTPD5 C1QB MMP9 CTSC MINPP1 LCN2 FTH1 HPX CTSS TFRC LDHB C1QC FTL C1QA HSPA1B CA2 LTF
